Paper: PMC11868507
Source: Rummagene, which extracts columns of genes from supplementary tables. Genes are given as human symbols even where the study used another organism, and not in the table's order.

Column: 41467_2025_56532_MOESM1_ESM.pdf-0-Gene
Genes (12): PIK3CD PIK3CB USP7 ZNF263 PIK3CA PIK3R2 TRIM28 CCDC85B AXL BCLAF1 PIK3R1 PIK3CG

Column: 41467_2025_56532_MOESM1_ESM.pdf-1-Protein
Genes (5): BCLAF1 TRIM28 AXL ZNF263 MAPK1

Column: 41467_2025_56532_MOESM1_ESM.pdf-16-Gene
Genes (6): PIK3R2 BCLAF1 CCDC85B ZNF263 TRIM28 GAPDH

Column: 41467_2025_56532_MOESM3_ESM.xlsx-Supplementary_Data_1_Fig_5A-Gene_name
Genes (45): NEDD8 PARP1 YBX1 SNW1 TRIM28 FXR1 PHB1 HSP90AA1 ZBED1 TAF4 HSP90AB1 DDX17 MATR3 CAV1 MAPK1 POLDIP3 CAVIN1 LRP1 CRIP2 YBX3 MRE11 BCAR1 NONO FLII NPM3 CTNNB1 CLTC SOD1 XRCC6 NPM1 SAFB SPTBN1 NUCLEOLIN XRCC5 PXN CTSD PKM BCLAF1 LUZP1 ENO1 PCNA SFPQ MYH9 RBM14 ALYREF

Column: 41467_2025_56532_MOESM4_ESM.xlsx-Supplementary_Data_2_Fig_6G-Unnamed_0
Genes (314): LIPG MFAP5 TIMM50 TRNP1 INAVA GPR137B CARD6 PLXND1 UQCC5 EXOSC6 KIRREL3 UQCC3 PLLP RAB28 NEK3 TNIK IGSF8 SMURF2 FN1 CDCA4 CCNA1 UBXN1 HECW2 SAXO4 CXCL5 SNAP91 CCND1 C1QTNF2 SAA1 SNX8 SLC12A2 PLEKHH1 MPLKIP CD70 RASSF7 CLDN2 SHANK2 GRB14 KRT19 CNN3 IER5L TACSTD2 F3 CHD3 CHN1 AMOTL2 BCLAF1 TOMM22 RANGAP1 TXNRD2 ADAMTS1 NCF2 S100A6 SDC1 NHERF2 PMEPA1 PLAAT4 ERO1A SLC5A3 LOXL4 NDUFB3 POU4F1 OPN3 C22orf23 IRX3 FSCN1 SELENOO CAVIN1 IGSF3 LRP11 CD163L1 ADAMTS15 ARPC4 SPHK1 CRTAC1 ALDH3A2 MYLK SLC25A16 EZR ARHGEF28 ZC3H12A ZNF830 CXCL3 PAPPA TNFAIP8 NPIPB13 NFKBIB NID1 EOLA2 AFAP1L1 YARS1 ADAMTS18 CCDC61 SPP1 COL5A1 ZBED2 ISG15 NR2F2 DACT3 RGS5 ABHD5 SANBR CKS2 TFCP2L1 CCT4 BMP1 CEMIP2 INSYN2B VEPH1 RRAS2 SEMA7A HHEX PRR5L MBD3 GADD45B KIAA1755 TCP1 CCDC200 WDR1 EHBP1L1 ANXA7 NEXN NUDC CDKN2D RHOD HINT1 FNDC3B PLBD2 PUS1 MMP7 TECPR1 IER5 MARCKS RGS4 RGS20 CMPK2 F2RL1 GBP1 EN2 SVIP RGS7 KEAP1 KHDRBS3 CEBPD TAPT1 CFAP90 MED10 UGT2B7 SCD FBXL5 TOP2B NEURL1 CCL2 EIF4EBP2 DOC2A GTF2H3 HNRNPA1L3 ARPC5 RHOF CTSZ RTCA YAP1 CKAP4 NEURL3 PTTG1IP NR1H2 BCAR3 NIBAN2 NUPR1 SLIT3 SOD2 IFIT3 DDX60 YJU2 KAT6A RANBP17 CXCL6 KSR1 FLAD1 GAS6 STAMBPL1 SLC7A5 PPL FCHO2 TRPS1 DRC10 SERPINA1 CACNB2 SLC43A2 DUSP2 RARB ANKLE2 IFFO1 ACSL5 MRPL51 ALOXE3 PYROXD1 SALL1 KLHL21 VAMP2 PMAIP1 GLRX SORCS2 TMEM130 PDIA5 PGAM5 NMNAT2 VGF CDK2AP1 DBN1 COL7A1 MED29 FSTL3 DNAH5 CXCL2 GBP2 INPPL1 MRPS23 AOX1 ADAMTS5 INA TFB1M PPIA PLS3 BIVM SLC16A9 SLBP SGK1 MAP3K1 RASA2 MID1IP1 COX20 HUNK P4HA1 DUSP5 ATP6V0A2 EID2 YKT6 PIN4 MEA1 PDE12 C1S ALCAM DVL1 KRT7 EHF LIN37 VPS50 MAP7D1 ATP2A2 DKK1 PAG1 HEG1 FGFBP1 MACIR MRPS12 SLC12A8 KRTAP2-3 SAC3D1 CHSY1 AP1M1 IER2 CCDC85B WTIP RILPL2 TGFBI S100A2 SLC13A3 SLC16A3 ERRFI1 HNRNPH3 COL4A1 MOK DOCK4 CGN DENND2B MRFAP1 C3 HTATIP2 ISM1 NR1D1 PEAR1 DDX1 PLPP3 TMEM171 LIFR CSTF2 DTD1 CNIH2 CABP7 GINS4 MMP15 TMTC1 ZBED11 IFI44 CXCL1 NPR3 HSD17B8 TNFRSF9 KIF9 SCML2 FRA10AC1 STMN3 ID2 HDGF ZNF350 CHD7 C14orf39 HNRNPAB CXCL8 C2CD4A RAB39B CATSPER1 COL4A2

Column: 41467_2025_56532_MOESM5_ESM.xlsx-Supplementary_Data_3_Fig_6H-102_genes_at_the_intersection
Genes (98): NPR3 TCP1 PTTG1IP NHERF2 ADAMTS18 MAP3K1 MRFAP1 EHBP1L1 FSCN1 CRTAC1 PLXND1 CCDC200 TOP2B DUSP2 LRP11 FBXL5 GAS6 ARHGEF28 CHSY1 HNRNPAB ANKLE2 SGK1 DBN1 CDCA4 CABP7 FSTL3 PLLP BCLAF1 DACT3 COX20 CACNB2 SLC13A3 SMURF2 DUSP5 SLBP TRNP1 PLS3 PMEPA1 C2CD4A NID1 KRT7 IGSF8 PPIA CHD7 SOD2 SLC7A5 CCND1 IER5L ATP2A2 NEURL1 IER5 CFAP90 TACSTD2 TMTC1 SNX8 C14orf39 EN2 CKAP4 SELENOO RANBP17 WDR1 IRX3 ERO1A EXOSC6 CDK2AP1 MBD3 BCAR3 PLBD2 HUNK SORCS2 NR2F2 MMP15 WTIP PMAIP1 ISM1 MARCKS SLC12A2 OPN3 SAC3D1 GPR137B CAVIN1 KAT6A INPPL1 ALCAM ALOXE3 ABHD5 STMN3 ADAMTS1 CCDC85B AMOTL2 POU4F1 NPIPB13 CTSZ P4HA1 EIF4EBP2 SLC16A3 RASA2 VGF
